Paper: PMC11980807
Gene lists read by software from the paper's tables and supplementary files (Rummagene). Names were converted to human gene symbols, whatever the organism studied; row order is not kept.

Column: FBA2-7-e70002-s007.xlsx-Table_S7-Unnamed_2
Genes (29): AIM2, ALB, ASB15, CARD16, CCL19, CCL4, CD52, CLDN10, CORO1A, CPA3, CTSW, CXCL10, CXCL11, CXCL9, CYP24A1, CYP27B1, FOSB, GBP5, GPR174, GZMK, IL2RG, NCF2, PLAC8, PLEK, SELL, SLAMF7, SLC28A2, STC1, TMC8
